Source: Rummagene, which extracts columns of genes from supplementary tables. Genes are given as human symbols even where the study used another organism, and not in the table's order.

Genes (93): ABL1 AKT1 AKT2 AKT3 ALK APC ARID1A ARID1B ARID2 ATM ATR ATRX BCOR BRAF BRCA1 BRCA2 BRPF3 CCND1 CCND2 CDH1 CDK4 CDK6 CDKN2A CHEK2 CIC CREBBP CSF1R CTNNB1 DAXX EGFR FBXW7 FGFR1 FGFR3 FGFR4 FLT3 FOXO3 FUBP1 GABRA6 GNAS H3-3A HDAC2 HNF1A HRAS IDH2 IDO2 JAK2 KDM6A KDR KIT KLF4 KLK1 KMT2D LDB1 LZTR1 MDM2 MET MLH1 MPL MRE11 MSH2 MSH6 MYC MYCN NF1 NOTCH1 NOTCH2 PCDH8 PDGFRA PIK3C2G PIK3CA PIK3R1 PPM1D PTCH1 PTCH2 PTEN RAD50 RAF1 RB1 SETD2 SMAD4 SMARCA2 SMARCA4 SMARCB1 SMARCD2 SMO STAG2 SUFU TBR1 TCF4 TERT TP53 TRAF7 TSC2
Column: vdz060_suppl_supplementary-table-s3.xlsx-Sheet1-Gene_refGene
Caption: function, of these have been 8 PTEN and 3 EGFR mutations (Figure 2B and **Supplementary Table 3**)  Click here for additional data file

Paper: PMC7212885
